Paper: PMC12887605
Source: Rummagene, which extracts columns of genes from supplementary tables. Genes are given as human symbols even where the study used another organism, and not in the table's order.

Column: JGH-41-573.nxml-TABLE_1-Gene
Genes (5): HSD17B13, TM6SF2, PNPLA3, GCKR, MBOAT7
